Paper: PMC6374950
Source: Rummagene, which extracts columns of genes from supplementary tables. Genes are given as human symbols even where the study used another organism, and not in the table's order.

Column: mmc2.xlsx-Primers-Unnamed_0
Genes (6): ACTB CEBPA CSF3R EPOR GATA1 SPI1
